Paper: PMC9313781
Source: Rummagene, which extracts columns of genes from supplementary tables. Genes are given as human symbols even where the study used another organism, and not in the table's order.

Column: HUMU-43-772-s001.xlsx-Supp_Table_1-Gene_Symbols; HUMU-43-772-s001.xlsx-Supp_Table_1-Ensembl_Genes
Caption: unique genes to GeneMatcher from our laboratory between March 2016 and September 2021 (Table **S1**)  Supporting Information  Click here for additional data file
Genes (243): A4GNT, ABCA2, ABCA5, ABL2, ACVR1, ADAM23, ADAMTS3, ADCY5, AGO1, AIMP2, ANK3, APAF1, ARV1, ATP2B3, ATP5F1A, ATP6V0A1, ATP6V1A, ATP6V1B2, BAX, BCL11A, BCL11B, BDNF, BPTF, BRD4, CACNA1B, CACNA1C, CACNA1E, CACNA2D2, CAMK2B, CASP2, CBL, CCDC160, CDC7, CDK13, CEBPA, CHD3, CHD6, CLCN3, CLTC, CNOT2, CNOT3, COL27A1, COQ4, CSNK2B, CTNNB1, CYFIP2, DAP3, DDX3X, DEGS1, DGKD, DGKZ, DHX30, DISC1, DLL4, DNMT3A, DOCK1, DOCK3, DOT1L, DPYSL2, EBF2, EBF3, EEF1D, EIF3C, EMILIN1, ERBB2, ERBB4, EXOC6B, FBXO28, FBXW11, FDX2, FDXR, FOXP1, FRMPD4, FUT8, GLS, GLUL, GNG3, GPC4, GRIA4, GRIK2, GRIK3, GRIN2D, GRIP1, GTF3C5, H3-3A, H3-3B, H4C5, HAAO, HDAC2, HDAC3, HDAC4, HHAT, HNRNPA3, HNRNPH2, HNRNPK, HNRNPR, HOXA9, HTR2C, HTT, ICOSLG, INPP4A, IPO4, IQCE, IRF2BPL, ITGA11, ITSN1, KATNAL2, KCNMA1, KCNN2, KIF2A, KLF7, KMT2B, KMT2E, KMT5B, LACTB2, LHX9, LINS1, LRFN2, LRRC7, MADD, MAP1A, MAP1B, MAPK8IP1, MARCKS, MAST1, MBD4, MDH2, MN1, MPP3, MSL3, MSMO1, MSTO1, MTERF3, MTHFD1L, MTIF2, MYH11, MYH6, NEMF, NFASC, NLRP1, NMNAT2, NR4A2, NRP2, NRXN3, NSD2, NTF4, OGT, OLIG2, P4HA2, PAK1, PCBP1, PDGFRB, PHF21A, PIGQ, PIP, PKDCC, PLCB3, PMPCB, POLR2A, POU3F3, PPP1CB, PPP2R1A, PPP3CA, PRDM16, PREPL, PRRC2A, PRRT1, PRRX1, PTPN13, QTRT1, RALA, RALGAPA1, RANBP17, RARA, RASGEF1C, RBFOX1, RERE, REST, RFX7, RHOA, RHOBTB2, RICTOR, RRAS, RYR3, SASS6, SATB1, SCAMP5, SCD, SEMA6B, SIAE, SIN3A, SLC12A6, SLC4A3, SMAD6, SMARCA1, SMG9, SNAP25, SNW1, SOX17, SOX6, SPEN, SPNS2, SPRY1, SPTAN1, SPTBN4, STAG2, SUPT6H, SYT1, TAF13, TAOK1, TBC1D24, TBX2, TBX6, TELO2, THG1L, THPO, TIMM50, TLK2, TMEM63B, TNNT3, TNS1, TOP2B, TPX2, TRIM63, TRIP12, TTBK1, TUBB4B, U2AF2, UBA2, UBTF, UNC45B, VARS1, WARS2, WNK2, YIF1B, YWHAG, YY1, ZBTB18, ZFHX3, ZMYM3, ZNF292, ZNF407, ZNF462

Column: HUMU-43-772-s002.xlsx-Supp_Table_2-Gene_name
Caption: peer‐reviewed papers describing gene–disease associations for 105 unique genes between 2013 and 2021 (Table **S2**)  Supporting Information  Click here for additional data file
Genes (103): ADAMTS3, AK2, AMPD2, AP2M1, ATP13A2, ATP1A2, ATP1A3, BPTF, BRAT1, CACNA1E, CAMK2A, CAMK2B, CAV1, CCNK, CDC42, CHD3, CLTC, COG4, DEAF1, DHTKD1, DHX30, DOCK3, EEF1A2, EFTUD2, ELP2, EMILIN1, FBXW11, FDXR, FOXG1, FUT8, GABRB2, GDF2, GNAO1, GRIN2B, H3-3A, H3-3B, HCN1, HSPB8, IQSEC2, ITPR1, KAT6B, KCNA2, KCNN2, KLF7, LAS1L, MAGEL2, MAP3K1, MAPK8IP3, MN1, MSL3, MTOR, MYH10, MYLK, NDUFAF5, NEXMIF, NUBPL, OGDHL, OPHN1, PCDH19, PHOX2B, PKDCC, PMPCB, POGZ, POU3F2, PPP1CB, PPP3CA, RALA, RASA1, RBM10, RHOBTB2, RORB, RRAS, SATB1, SCN2A, SCN3A, SCN8A, SETD2, SETD5, SLC12A6, SLC35A2, SLC6A1, SNAP25, SON, SOX5, SPEN, SPTAN1, STX1B, SYT1, TAOK1, TBX2, THOC6, TLK2, TUBB3, UBA1, UBTF, UGDH, UMPS, VARS1, WAC, WARS2, YY1, ZBTB18, ZNF292
